Gene lists read by software from the paper's tables and supplementary files (Rummagene). Names were converted to human gene symbols, whatever the organism studied; row order is not kept.

Genes (80): ACCS, ADAM15, ADAP1, AEBP1, ANKLE1, BLK, C11orf21, C17orf75, C20orf204, CARMIL1, CCDC126, CENPK, CEP19, CHI3L2, CHPT1, CHURC1, CSTB, CYP4V2, DNAAF19, DPYSL4, DTD1, EAF2, ERAP2, F13A1, FAM167A, FAM53A, FUT4, GNA12, GPR108, GSTM1, IL19, INSL3, LDHC, LIAT1, METTL27, MXRA7, NME6, NMNAT3, NR2F6, NT5C3B, NUDT2, OGDHL, OXTR, PARD6G, PEX6, PHYH, PIP5K1C, PKHD1L1, PRPF6, RAB31, RBM43, RBMS2, RMI2, SAMD10, SEL1L3, SERPINB10, SIRAL2, SLFN5, SPRYD4, SURF1, SYNGR1, SYNGR3, TEF, TIMM10, TLE6, TRIM47, TRIT1, TYW2, UGT2B17, ULK4, UROS, VLDLR, VSIR, WDR97, WDSUB1, YEATS4, ZC2HC1A, ZNF215, ZNF266, ZNF79
Column: 41467_2019_13762_MOESM8_ESM.xlsx-Supplementary_Data_5-Unnamed_3; 41467_2019_13762_MOESM6_ESM.xlsx-Supplementary_Data_3-Unnamed_2
Caption: LBC1936 dataset, of which 237,291 display evidence for a significant interaction (ANOVA F-test FDR <0.0**5**)  Supplementary Data 5

Genes (1650): ABCA6, ABHD14B, ABHD15, ABHD17B, ABHD3, ABI2, ABI3, ABTB2, ACAD11, ACAD9, ACADSB, ACAP2, ACD, ACKR3, ACOT2, ACTR1B, ADARB2, ADAT2, ADGRE5, ADGRG5, ADK, ADM5, ADPRM, ADPRS, AEBP1, AFF1, AGMAT, AGPS, AGRN, AHCYL1, AIM2, AIMP2, AKAP1, AKAP13, AKAP7, AKAP8, AKR1A1, AKR7A2, ALDH2, ALKBH7, ALMS1, ALS2, ANAPC16, ANAPC4, ANGEL1, ANGPTL6, ANKRD10, ANKRD17, ANKRD29, ANKZF1, ANO6, ANXA2R, ANXA4, AP1M1, AP1S1, AP4B1, APEX2, APOL2, APTX, AQP9, ARAP1, ARHGAP17, ARHGAP31, ARHGAP33, ARHGAP9, ARHGDIB, ARHGEF17, ARHGEF6, ARHGEF7, ARL2, ARL5B, ARRB1, ARRDC1, ARRDC2, ARV1, ASAH1, ASF1A, ASPHD2, ASPM, ATAD2, ATF3, ATG14, ATG16L2, ATG4A, ATG9A, ATMIN, ATOSA, ATOX1, ATP10D, ATP11C, ATP1B1, ATP5F1E, ATP5IF1, ATP5MG, ATP5MJ, ATP5PF, ATP6V0A1, ATP6V1C1, ATPAF1, ATPSCKMT, ATR, AUP1, AURKA, AZIN1, B3GALT6, B4GAT1, BANP, BCAR1, BCAT1, BCCIP, BCO1, BEND4, BEST1, BET1, BHLHE22, BLCAP, BLK, BLOC1S6, BLTP1, BLVRB, BMAL2, BMPR2, BMS1, BORCS6, BPGM, BPNT1, BPNT2, BPTF, BRD3OS, BRI3BP, BRIX1, BTBD2, BTBD3, BTN3A3, BYSL, C11orf68, C12orf57, C12orf60, C19orf44, C19orf53, C1GALT1C1, C1QBP, C1QTNF6, C1orf174, C1orf35, C2orf69, C2orf92, C3orf18, CA2, CAB39, CABLES2, CACNB3, CAD, CALCOCO1, CALCOCO2, CAMK2D, CAMK2G, CAMKK2, CAND1, CAPN2, CARD14, CARMIL1, CBFA2T2, CBX5, CBX7, CCDC107, CCDC14, CCDC142, CCDC167, CCDC18, CCDC24, CCDC28B, CCDC85B, CCDC88B, CCDC88C, CCNA2, CCND1, CCND3, CCNI2, CCNL1, CCR7, CCT4, CCT5, CD164, CD22, CD244, CD274, CD300A, CD320, CD37, CD38, CD40, CD52, CD79B, CD82, CD83, CD96, CDC16, CDC25B, CDC25C, CDC42BPA, CDC42EP2, CDC42EP4, CDC42SE2, CDC45, CDC50A, CDC6, CDCA3, CDCA5, CDK10, CDK13, CDK17, CDK19, CDK2, CDK5R1, CDK5RAP3, CDKN1A, CDKN2C, CDKN2D, CDKN3, CDT1, CEMIP2, CENPP, CENPQ, CENPV, CENPW, CENPX, CEP135, CEP19, CEP55, CERS5, CERT1, CFAP68, CFAP73, CHAC2, CHD1, CHD6, CHL1, CHLSN, CHMP2A, CHMP4B, CHMP5, CHSY1, CHTOP, CIAO2A, CISH, CKAP2, CKLF, CLCN7, CLDN20, CLK4, CLPTM1, CLSTN1, CLTA, CLTB, CLYBL, CMPK2, CMSS1, CNKSR3, CNN3, CNNM4, CNST, COA3, COA7, COG2, COG7, COLQ, COMMD1, COMMD10, COMMD4, COMMD8, COPG1, COPRS, COQ3, COQ8B, CORO1B, CORO6, COX14, COX20, COX6B1, CPAP, CPSF1, CPXM1, CRB3, CREB3, CREBRF, CRIM1, CSE1L, CSNK1E, CSNK2A3, CSRNP1, CSTF2, CTC1, CTIF, CTR9, CTTN, CUEDC2, CUL4A, CWC22, CXorf38, CYB5R3, CYBC1, CYP2R1, CYP2U1, CYRIB, CYS1, CZIB, DAZAP2, DBF4, DBNDD1, DBNL, DCLRE1B, DCTN1, DDB2, DDHD2, DDI2, DDX17, DDX28, DDX60, DDX60L, DELE1, DENND1B, DEPDC1B, DESI2, DFFA, DGAT1, DGKE, DHRS12, DHRS7B, DHX29, DHX34, DHX57, DHX58, DIAPH3, DLAT, DLGAP5, DMAC1, DMPK, DNAH1, DNAJB5, DNAJC15, DNAJC18, DNAJC2, DOCK11, DOLPP1, DPAGT1, DPM1, DPM3, DR1, DRC4, DTX3, DUSP10, DUSP22, DUT, DYNC1LI2, DYNC2I1, DZANK1, E2F2, E4F1, EAF2, EBF1, EBI3, EBP, ECHDC1, ECI2, EDEM1, EDRF1, EGLN3, EIF1AX, EIF2AK1, EIF2AK2, EIF2B3, EIF2S2, EIF3J, EIF3M, EIF4G1, EIF5, EIF5B, ELAC1, ELF1, ELF4, ELOA, ELP6, EMC2, EMC8, EMG1, EMID1, EMILIN2, EML2, ENDOD1, ENDOG, ENO3, ENTPD6, EPB41, EPB41L5, EPDR1, EPN1, EPS8, EPSTI1, ERAL1, ERCC5, ERCC6L, ERI3, ERICH5, ERLEC1, ERO1B, ERP44, ESAM, ESCO1, ESCO2, ETFB, ETV3, ETV4, EVI2A, EXOC8, EXOSC2, EXOSC3, EXOSC4, EZH1, EZH2, F12, F13A1, F2RL3, FAABTP, FAAP20, FAF2, FAM107B, FAM114A2, FAM117A, FAM174B, FAM199X, FAM217B, FAM221A, FAM234A, FANCE, FANCG, FAR2, FARS2, FASTKD2, FBL, FBLN5, FBN1, FBXO11, FBXO5, FBXO8, FBXW7, FBXW9, FCHO1, FCRL5, FCRLB, FEM1C, FGD2, FGD3, FGF11, FGFR4, FGL2, FHIP2B, FIG4, FIP1L1, FKBP3, FKBP4, FLI1, FLNA, FLNB, FMNL2, FOXK1, FOXK2, FOXRED2, FSAF1, FSCN1, FTSJ1, FUNDC1, FUOM, FUT4, FXN, FXYD2, FYTTD1, FZD1, FZD5, GADD45B, GALK1, GALK2, GAPT, GAR1, GAS2, GATA3, GATAD2A, GATB, GATM, GBP1, GBP3, GCC1, GCHFR, GCNT1, GDI1, GEMIN6, GFPT1, GGA1, GGA3, GGCX, GGH, GHITM, GIMAP1, GLDC, GLRX3, GMFG, GMNN, GMPR, GMPR2, GNA15, GNAI3, GNAL, GNPNAT1, GOLGA1, GOLT1B, GOPC, GP1BA, GPATCH8, GPBP1, GPI, GPN2, GPR108, GPR155, GPR180, GPR68, GRAMD1A, GRIPAP1, GRN, GSAP, GSN, GSPT2, GSS, GSTP1, GSTZ1, GTF2F2, GTF3A, GUCY1B1, GYPC, H1-2, H2AC6, H2AZ2, HAAO, HACD1, HAGHL, HBEGF, HDAC1, HDDC2, HDDC3, HEATR3, HEBP1, HELZ2, HENMT1, HERC6, HERPUD1, HERPUD2, HES1, HES6, HEXB, HEXIM2, HEY1, HGS, HIGD2A, HINFP, HIVEP1, HJURP, HMCES, HMGB1, HMMR, HNRNPAB, HNRNPC, HNRNPF, HNRNPH1, HNRNPUL2, HOOK1, HOXB2, HPCAL1, HPS1, HS1BP3, HSD11B1L, HSD17B10, HSD17B14, HSD17B4, HSH2D, HSPH1, HTATSF1, HUWE1, HYLS1, IARS1, IDH2, IDH3B, IER5, IFFO2, IFI44, IFI44L, IFI6, IFIH1, IFIT2, IFIT3, IFIT5, IFT20, IGHMBP2, IGIP, IKZF1, IKZF3, IL10RA, IL10RB, IL15, IL15RA, IL1RAP, IL2RB, ILRUN, IMP4, INKA2, INPP5A, INPP5B, INPP5E, INTS13, INTS14, IQCC, IQCK, IQUB, IRAK2, IRF2BPL, IRS1, ISOC1, ISOC2, ISYNA1, ITGAE, ITGAL, ITM2A, ITPR2, ITPRID2, ITPRIP, IZUMO4, JDP2, JMJD7-PLA2G4B, JMY, KAT2A, KAT6A, KAT6B, KAT8, KBTBD8, KCNIP4, KCNN4, KCTD5, KDM4B, KDM6B, KDSR, KIAA0513, KIAA1217, KIF11, KIF18A, KIF18B, KIF2C, KIF5B, KLF10, KLF6, KLHDC3, KLHL17, KMT2C, KRCC1, KYAT1, KYAT3, KYNU, LAMP2, LAMTOR1, LAMTOR2, LAMTOR3, LAMTOR4, LANCL2, LAPTM5, LAT2, LAX1, LCLAT1, LETMD1, LGALSL, LIG3, LIN7A, LITAF, LMTK3, LNPEP, LNX2, LONP1, LPAR2, LRCH1, LRFN1, LRP2BP, LRRC20, LRRC40, LRRC51, LRRC75B, LRRC8A, LRSAM1, LSM10, LSM3, LSM4, LSM5, LSM6, LSM8, LTN1, LY86, LYAR, LYPD5, LYRM4, LYRM7, LYSMD2, MACIR, MACO1, MAD1L1, MADD, MALT1, MAN1A1, MAP1S, MAP2K2, MAP3K1, MAP3K13, MAP3K2, MAP3K20, MARCHF9, MARCKSL1, MARK3, MAST3, MAVS, MBLAC1, MBNL2, MBTPS2, MCM10, MCM4, MCM7, MCMBP, MCOLN1, MCOLN2, MCTP2, MCU, MDFIC, MDGA1, MEA1, MECR, MED10, MED21, MED7, MEF2A, MEGF8, MEGF9, METTL13, METTL4, MFAP1, MFHAS1, MFN2, MFSD8, MGAT3, MICAL1, MID1IP1, MIF4GD, MINAR1, MINPP1, MIPEP, MIS18A, MKNK2, MLF2, MLX, MMAB, MMD, MMGT1, MMP15, MNAT1, MND1, MNX1, MOB2, MOB3A, MORF4L1, MPHOSPH10, MRFAP1L1, MRFAP1L2, MRM2, MRM3, MRPL11, MRPL13, MRPL14, MRPL15, MRPL16, MRPL17, MRPL20, MRPL21, MRPL24, MRPL3, MRPL34, MRPL35, MRPL40, MRPL46, MRPL58, MRPS12, MRPS15, MRPS2, MRPS31, MRPS34, MRPS6, MRPS9, MSI2, MSMO1, MSRB1, MSS51, MSX1, MTA2, MTCH2, MTF1, MTIF2, MTLN, MTTP, MVP, MYH9, MYO18A, MYO6, MYO9A, N4BP2L1, NAA10, NAA35, NAALADL1, NACC2, NAF1, NAIF1, NANP, NARS1, NAT14, NAT9, NAXE, NBAS, NCAPD2, NCAPG, NCKAP5L, NCLN, NCOA2, NCOA5, NDC80, NDUFA12, NDUFA13, NDUFA8, NDUFAF2, NDUFAF6, NDUFAF8, NDUFB1, NDUFB3, NDUFS1, NDUFS5, NEIL1, NEK11, NEK2, NENF, NET1, NEURL3, NEUROG2, NFE2L2, NFX1, NFYB, NID1, NINJ1, NIPA2, NKTR, NLRC3, NME3, NME9, NOD2, NOL3, NOL7, NOP10, NOP53, NOP9, NOPCHAP1, NOTCH1, NPHP4, NPM3, NPRL3, NR1H2, NRAS, NSMCE1, NT5E, NTAQ1, NTHL1, NUCLEOLIN, NUDCD2, NUDT1, NUDT13, NUDT15, NUDT2, NUDT22, NUDT7, NUDT9, NUFIP2, NUMB, NUP58, NUP98, NUS1, OAS2, OBI1, OGDHL, OPA3, ORMDL2, OSBPL3, OSBPL7, OSTF1, OTUD1, OTUD3, OVGP1, OXER1, OXSM, OXTR, P2RX4, P3H1, PABPC1L, PABPC3, PAF1, PAFAH1B3, PAICS, PAIP2, PAK1IP1, PARD3, PARD6G, PARL, PARP14, PARP2, PARP3, PARPBP, PARS2, PARVB, PBRM1, PCED1A, PCLAF, PCMT1, PCMTD1, PCYOX1L, PDCD10, PDCD2L, PDE4B, PDIA4, PDLIM1, PDP1, PDSS1, PEPD, PER1, PEX13, PEX14, PFAS, PGLS, PGPEP1, PGRMC1, PHACTR4, PHB1, PHB2, PHF14, PHF23, PHF6, PHIP, PHLPP1, PI4K2A, PIGN, PIGQ, PIGV, PIH1D1, PIK3R1, PIK3R5, PIM1, PIM2, PITPNC1, PLA1A, PLAAT4, PLAGL1, PLCD3, PLCG2, PLD1, PLEK, PLEKHB2, PLEKHG2, PLEKHG7, PLEKHH3, PLEKHM2, PLIN2, PLK1, PLSCR1, PLXNB2, PMAIP1, PNPLA7, POFUT2, POLA2, POLB, POLD1, POLD2, POLD4, POLE2, POLH, POLR1F, POLR2D, POLR2G, POLR2I, POLR3E, POLR3GL, POLR3K, POMT1, POP4, POP5, POP7, POU2F2, PPFIBP2, PPIA, PPIH, PPIL1, PPM1A, PPM1B, PPM1F, PPP1R15B, PPP1R26, PPP1R3E, PPP2CA, PPP3CA, PPP6C, PPT1, PRDM1, PRDX5, PRDX6, PRICKLE3, PRMT2, PRMT3, PRMT6, PROCA1, PRPF18, PRPF19, PRPF38A, PRPF38B, PRPSAP1, PRR11, PRR7, PRRG4, PRXL2C, PSD4, PSMA2, PSMB2, PSMB4, PSMB6, PSMC5, PSME4, PSMG3, PSPC1, PSRC1, PTAFR, PTGES2, PTK2B, PTOV1, PTPN2, PTPN6, PTRH2, PTRHD1, PURB, PUS1, PUS3, PUSL1, PWWP2A, PWWP2B, PWWP3A, PYM1, PYROXD1, QPRT, QSOX2, RAB11FIP2, RAB11FIP4, RAB12, RAB20, RAB24, RAB30, RAB33A, RAB9A, RAB9B, RAD23A, RAI1, RALGAPA2, RALGPS1, RAN, RANBP2, RANBP6, RAP2A, RAPGEF2, RAPGEF5, RARS1, RB1, RBBP5, RBBP8, RBL2, RBM14, RBM18, RBM38, RCBTB1, RCCD1, RDH10, RDH14, RELCH, RENBP, RERE, RETREG3, REXO2, RFC3, RFC4, RFESD, RFX2, RFXANK, RGCC, RGS10, RGS19, RHBDF2, RHOB, RHOBTB2, RHOBTB3, RHOC, RHOQ, RHOV, RHPN1, RHPN2, RIC1, RIC8B, RIMS3, RIOK1, RIOK3, RIPOR1, RIPPLY3, RLN1, RMC1, RMI1, RNASEH2B, RNASET2, RNF122, RNF135, RNF169, RNF187, RNF207, RNF220, RNF38, RNF44, RNF6, RNLS, RNPC3, RO60, ROGDI, RP9, RPA1, RPAIN, RPAP2, RPL21, RPL22, RPL27A, RPL28, RPL29, RPL34, RPL36, RPL37, RPL37A, RPL41, RPL5, RPL6, RPP25L, RPP38, RPS11, RPS13, RPS24, RPS6KB2, RPS6KC1, RPS8, RPSA, RRAGA, RRAS, RRP36, RSAD2, RTL10, RTN2, RTN3, RUBCN, RUBCNL, RUNX1, RUNX3, RYBP, S100A4, S100A6, SAC3D1, SACK1D, SAMD10, SAMD4B, SAMD9, SAMD9L, SASS6, SCAMP4, SCARB1, SCIMP, SCML1, SDHAF2, SEC24A, SEC63, SEH1L, SELENOF, SELENOO, SEMA4C, SEMA7A, SENP8, SEPSECS, SEPTIN8, SERF2, SERINC1, SERINC2, SERPINI1, SETDB1, SETDB2, SFI1, SGMS2, SGPP2, SH2B1, SH2D5, SH3BP1, SH3GL1, SH3PXD2A, SH3YL1, SHFL, SHMT1, SIDT1, SIDT2, SIN3B, SIRAL1, SIVA1, SKIC8, SLAIN1, SLAMF1, SLAMF7, SLC12A2, SLC16A13, SLC16A3, SLC16A5, SLC17A9, SLC25A1, SLC25A10, SLC25A11, SLC25A17, SLC25A22, SLC25A28, SLC25A39, SLC25A4, SLC26A2, SLC26A6, SLC27A1, SLC27A5, SLC29A2, SLC2A6, SLC35E4, SLC37A1, SLC38A2, SLC39A3, SLC41A3, SLC44A2, SLC45A3, SLC46A3, SLC49A3, SLC49A4, SLC5A10, SLC5A3, SLC61A1, SLC68A1, SLC7A6, SLCO5A1, SLK, SLX4, SMAD7, SMAD9, SMAP1, SMARCA4, SMC2, SMCO4, SMIM12, SMIM13, SMIM19, SNAI3, SNAP29, SNAPC4, SNAPC5, SNAPIN, SNF8, SNIP1, SNN, SNRNP70, SNRPA, SNRPD1, SNRPD2, SNX10, SNX11, SNX17, SNX2, SNX24, SNX4, SON, SORBS3, SORL1, SOX9, SP140, SPAG1, SPATA13, SPATA2, SPATS2L, SPCS3, SPDL1, SPDYA, SPG7, SPIN3, SPRY1, SPRY2, SPRY4, SPTSSA, SREBF2, SRFBP1, SRSF5, SRSF7, SSH1, SSR1, SSRP1, ST3GAL1, ST6GAL1, ST6GALNAC6, ST8SIA5, STAMBPL1, STAP1, STAT2, STEAP3, STIM1, STK10, STK36, STOML2, STX1A, STX3, STXBP2, STXBP5, SUCLA2, SUCLG1, SUGP2, SUN1, SUPT4H1, SURF2, SURF6, SWI5, SWT1, SYBU, SYNM, TAF1A, TAF5, TAFAZZIN, TAOK3, TAPT1, TATDN3, TAX1BP3, TBC1D10C, TBC1D17, TBC1D22B, TBC1D9, TBX19, TCIRG1, TCTA, TCTN3, TDP2, TEFM, TESK1, TESK2, TEX30, TFAP2E, TFB1M, TFB2M, TFEB, TGFBR3, TGS1, THAP1, THEM6, THOC1, THRAP3, THUMPD2, THYN1, TIAL1, TICAM1, TICRR, TIGAR, TIMELESS, TIMM10, TIMM17A, TIMM8B, TJAP1, TKFC, TLCD1, TM7SF2, TM9SF2, TM9SF3, TMA16, TMC6, TMCC3, TMED7, TMED8, TMEM117, TMEM123, TMEM126B, TMEM134, TMEM138, TMEM140, TMEM141, TMEM143, TMEM150A, TMEM167A, TMEM177, TMEM181, TMEM184C, TMEM186, TMEM209, TMEM219, TMEM268, TMEM38A, TMEM39A, TMEM43, TMEM64, TMEM68, TMEM80, TMEM81, TMEM86B, TMEM91, TMX4, TNFAIP3, TNFAIP8, TNFRSF11A, TNFRSF13B, TNFRSF17, TNFRSF9, TNFSF10, TNFSF12, TNFSF13B, TOP6BL, TP53I3, TPMT, TPRKB, TPST1, TPT1, TRAM2, TRANK1, TRAPPC2L, TRAPPC6A, TRAPPC8, TRDMT1, TRIAP1, TRIM13, TRIM21, TRIM22, TRIM33, TRIM38, TRIM44, TRIM46, TRIM56, TRIM65, TRIO, TRIP13, TRIP4, TRIP6, TRMT1, TRMT5, TRPS1, TRPV2, TRUB1, TSEN15, TSNAX, TSPAN33, TSPAN4, TSPO, TSPYL5, TSSC4, TTC1, TTC7A, TTC9, TTK, TTYH3, TUBB4B, TUBG1, TUBGCP6, TUFM, TUG1, TUT7, TXN2, TXNDC12, TXNDC17, TXNDC5, TXNDC9, TYK2, UAP1L1, UBA52, UBA7, UBALD1, UBAP1, UBE2D2, UBE2D4, UBE2E2, UBE2J1, UBE2L6, UBE2T, UBE3D, UBIAD1, UBL5, UBL7, UBQLN1, UBXN1, UBXN4, UGDH, UHMK1, UNC119B, UNC13D, UPF1, UQCR10, UQCRB, USF2, USP14, USP16, USP25, USP6NL, UTP11, UTP20, VAMP5, VBP1, VCPIP1, VIM, VPS13C, VPS25, VPS36, VPS41, VPS4B, VPS54, VTA1, VWCE, WASHC2C, WASHC4, WBP1L, WBP4, WDR13, WDR18, WDR24, WDR4, WDR44, WDR45B, WDR59, WDR73, WDR97, WIPF1, WNT10A, WSB1, XAF1, XRCC5, XRN1, XYLB, XYLT1, YAE1, YIPF5, YJU2B, YME1L1, YPEL3, YRDC, YWHAB, YWHAZ, ZBED4, ZBED5, ZBED8, ZBTB17, ZBTB33, ZBTB34, ZBTB39, ZBTB41, ZBTB42, ZBTB45, ZBTB5, ZC3H12A, ZC3H12B, ZC3H12D, ZC3H18, ZC3HAV1L, ZC3HC1, ZCCHC17, ZCCHC18, ZCWPW2, ZDHHC13, ZDHHC2, ZDHHC8, ZFAND3, ZFP3, ZMAT5, ZMPSTE24, ZNF101, ZNF106, ZNF181, ZNF214, ZNF215, ZNF22, ZNF225, ZNF232, ZNF234, ZNF256, ZNF266, ZNF275, ZNF280C, ZNF280D, ZNF283, ZNF292, ZNF30, ZNF32, ZNF333, ZNF350, ZNF354C, ZNF407, ZNF418, ZNF441, ZNF444, ZNF446, ZNF507, ZNF511, ZNF524, ZNF540, ZNF543, ZNF57, ZNF579, ZNF581, ZNF597, ZNF598, ZNF606, ZNF616, ZNF629, ZNF646, ZNF687, ZNF692, ZNF699, ZNF700, ZNF740, ZNF75A, ZNF75D, ZNF77, ZNF772, ZNF792, ZNF800, ZNF804A, ZNF827, ZNF83, ZNF830, ZNF84, ZNF865, ZNF878, ZRANB3, ZSCAN16, ZSCAN21, ZSWIM8, ZW10, ZWILCH, ZWINT, ZXDA
Column: 41467_2019_13762_MOESM8_ESM.xlsx-Supplementary_Data_5-Unnamed_4; 41467_2019_13762_MOESM6_ESM.xlsx-Supplementary_Data_3-Unnamed_3
Caption: LBC1936 dataset, of which 237,291 display evidence for a significant interaction (ANOVA F-test FDR <0.0**5**)  Supplementary Data 5

Genes (886): AAK1, AARS1, ABHD14A-ACY1, ABLIM1, ACAT2, ACOT8, ACOX1, ACP1, ACSM3, ACSS1, ACTN1, ACTN4, ACTR1B, ACVR1, ADAM9, ADAR, ADAT1, ADCK5, ADIPOR2, ADPGK, ADPRM, AFF4, AGPAT5, AIFM2, AIMP2, AJUBA, ALYREF, AMD1, AMN1, AMPD3, ANAPC11, ANK2, ANKRD13A, ANKRD16, ANKRD29, ANKS1A, ANO9, ANP32A, ANXA11, AP1AR, AP1G2, AP4E1, APEH, APEX1, APH1A, APRT, AQP9, ARFGEF1, ARHGAP20, ARHGAP24, ARHGDIB, ARHGEF39, ARHGEF7, ARID5A, ARIH1, ARL14EP, ARL2, ARMC12, ARMCX1, ARRDC1, ARRDC2, ARSD, ASB9, ASH2L, ASPHD2, ASTN2, ASXL1, ATF1, ATMIN, ATOH7, ATP13A2, ATP1A1, ATP2A2, ATP5ME, ATP5MG, ATP5MJ, ATP5PF, ATP6V0B, ATP6V1D, ATP6V1E2, ATRAID, ATXN2, AURKB, AUTS2, AVP, AXIN1, B3GLCT, B4GALT2, BABAM1, BAIAP2L1, BAIAP2L2, BBX, BCAS3, BCCIP, BCL2L11, BCO1, BIN3, BMP2, BNIP1, BPHL, BPNT2, BRPF3, BTLA, BTN3A3, C12orf57, C12orf75, C12orf76, C1GALT1C1, C1orf122, C1orf162, C1orf174, C1orf52, C1orf74, C22orf39, C5orf34, C5orf47, C6orf58, C6orf62, C9orf40, CA13, CAAP1, CALB2, CALM3, CANT1, CAPN1, CBX5, CC2D1B, CCDC138, CCDC47, CCDC97, CCL28, CCND2, CCNG1, CCNL2, CCNY, CCNYL1, CCT7, CD1C, CD200R1, CD244, CD274, CD320, CD38, CD83, CD86, CD96, CDCA5, CDCP1, CDK19, CDKN2D, CDRT4, CEMIP2, CETN2, CFHR5, CHAC2, CHCHD6, CHRM2, CHTOP, CIMAP1B, CLASP1, CLBA1, CLCN7, CLEC4C, CLIP3, CLN5, CLPTM1L, CLSTN1, CLTC, CMC2, CMIP, CMPK2, CNBP, CNDP2, CNIH4, CNNM4, CNPPD1, CNPY2, CNTN2, COA6, COA7, COL26A1, COMMD10, COPG1, COPS2, COPS3, COPS4, COPS5, COQ2, COQ5, COQ9, COX6B1, COX6C, CR1, CRAMP1, CRKL, CRTC3, CRYAB, CSE1L, CSF1R, CSNK1G2, CSNK2A1, CSTPP1, CTC1, CTNNBIP1, CTNNBL1, CTSB, CWC27, CYBC1, CYP20A1, CYP2J2, CYP7B1, CYTH1, DACT1, DAP, DAZAP2, DCAF12L1, DCP1A, DCPH1, DCTD, DDB2, DDHD1, DDX41, DDX60L, DEDD2, DENND1B, DENND3, DESI1, DGUOK, DIMT1, DIP2B, DIPK1A, DMRT1, DNAJA2, DNAJB5, DNAJB6, DNAJC1, DNAL1, DNMT1, DNTT, DOCK2, DOCK6, DOCK8, DOK3, DPH5, DRC4, DTX3, DUS1L, DUSP11, DUSP5, E2F2, EBNA1BP2, ECPAS, EDEM1, EGF, EGLN1, EGLN3, EHMT1, EIF1B, EIF2B3, EIF2B4, EIF3I, EIF4A3, ELK1, EMC8, EMID1, EMILIN1, ENDOD1, ENPP4, EPB41L2, EPS15, ERCC1, ERMP1, ESYT2, EXD2, EXOC5, EXOC8, EXOSC1, EXOSC4, EYA3, F2RL3, FAABTP, FADD, FAF1, FAM149A, FAM184A, FAM216A, FAM217B, FAR1, FARSB, FASTKD2, FBL, FBLN5, FBXL14, FBXO11, FBXO17, FBXO34, FERRY3, FGD3, FGF11, FGFR4, FKBP11, FNBP1, FOXJ2, FOXJ3, FRMD3, FRS3, FTO, FXYD2, G6PC3, GADD45GIP1, GALK2, GALNT18, GATM, GBP3, GCGR, GEM, GHR, GIMAP7, GIN1, GLG1, GLOD4, GLRX2, GLRX5, GNAI2, GNB1, GORASP1, GOSR2, GPATCH2, GPC4, GPI, GPR18, GPRC5C, GRM8, GSC, GSDME, GSTM2, GSTM4, GSTO1, GSTP1, GTF3C5, GYPC, GYS1, H3C1, HASPIN, HAX1, HCFC2, HCK, HDAC1, HDHD3, HDIP1, HECA, HES1, HIF1AN, HMGB3, HNRNPM, HOMER1, HOXB4, HPRT1, HS1BP3, HS2ST1, HS3ST1, HSBP1, HSD11B1L, HSH2D, HTRA2, ID2, ID3, IDH2, IFI44, IFI44L, IFIT5, IFT46, IL15RA, IL18RAP, IL2RB, IL2RG, ILK, ILRUN, IMP3, IMPDH2, INPP4B, INPP5A, INPP5D, INTS6, IPO4, IQGAP2, IRAK3, IRF2BP2, IRF8, IRF9, ISCA2, ISG15, ISG20, ISY1, ISYNA1, ITCH, ITGA10, ITGA5, ITGAM, ITPRID2, JOSD2, JPT1, KBTBD7, KCND1, KCNN3, KCTD21, KCTD6, KDM3B, KIF15, KIF3B, KIFAP3, KLF10, KLF11, KLHL21, KMT2E, KNTC1, KPNA5, KRABD3, KXD1, L3MBTL3, LACC1, LAMB1, LANCL2, LAPTM5, LARP1B, LAT2, LCE6A, LCOR, LGALS1, LIMK1, LIN7A, LMNB2, LNPEP, LNPK, LRG1, LRRC3, LRRC32, LRRC49, LRRC72, LRRC8D, LRTM1, LTA4H, LY96, LYPD3, LZTFL1, MACO1, MAGEF1, MAN1A1, MAP7, MAP7D3, MAPKAPK2, MARCKSL1, MAST3, MCAT, MCEE, MCM2, MCM3, MCOLN3, MCTP2, MEA1, MEGF9, MEN1, METTL25B, METTL5, MFAP1, MFHAS1, MFN2, MICOS10, MIS18A, MKKS, MMAA, MMP24OS, MND1, MOCS3, MOV10, MPI, MPP1, MRPL11, MRPL12, MRPL3, MRPL34, MRPL46, MRPL58, MRPS35, MRPS9, MTCH2, MTHFD2, MTHFD2L, MTTP, MX1, MXD3, MXRA7, MYB, MYD88, MYH10, MYH9, MYO10, MYO1F, MYO6, MYO9A, NAALADL1, NAGLU, NBDY, NCF4, NDRG3, NDUFA13, NDUFAB1, NEXN, NFAT5, NFKB1, NFYC, NOA1, NOL3, NOTCH1, NPAT, NPTN, NR1D2, NRDC, NTNG1, NUB1, NUDT18, NUDT21, NUFIP2, NUMB, NUP35, NUP62CL, OAF, ODC1, OGDH, OGFRL1, OPA1, OR7D2, OSBP, OSTC, OTUD1, OTUD3, OXSM, OXSR1, P3H2, P4HTM, PAK1, PALM2AKAP2, PANK1, PANX1, PARP12, PARP14, PARP16, PATE3, PATL2, PBDC1, PC, PCED1A, PCTP, PDCD10, PDCD4, PDHB, PDLIM1, PEAK1, PELI2, PEX19, PFAS, PFDN4, PFDN5, PFKM, PFN4, PGAP2, PGBD1, PGS1, PHF10, PHF11, PHF23, PIAS4, PIGH, PIK3R3, PIP4P2, PITPNM1, PIWIL4, PLAC8, PLCB2, PLD1, PLEKHG1, PLEKHO2, PLK4, PLOD3, PLXNA2, PMVK, PNCK, PNPO, POC1B, POGLUT3, POGZ, POLD4, POLE4, POLR2H, POLR2I, POLR2K, POMC, POMT1, POMT2, POP1, POT1, PPIE, PPIL1, PPM1D, PPP1CA, PPP2CA, PPP2R1A, PRCC, PRDX6, PRKD2, PRMT2IP, PRMT6, PRPF4, PRR7, PSMA4, PSMB1, PSMD7, PSME1, PSMG1, PTBP2, PTGIR, PTMS, PTRH2, PTS, PTTG1IP, PUDP, PWP1, QDPR, QTRT2, RAB14, RAB40C, RAB7A, RAD51D, RANBP6, RAPGEF1, RASAL3, RB1, RBAK, RBM14, RBM20, RBM42, RBM43, RCBTB1, RECK, RELB, REM2, RER1, RFESD, RFFL, RFTN1, RGS1, RHOB, RIC3, RIC8A, RIPPLY3, RMND1, RNASEL, RNF168, RNF44, RPA1, RPAP3, RPL17-C18orf32, RPL22, RPL30, RPL34, RPL39L, RPL6, RPS11, RPS21, RPUSD4, RRS1, RSAD2, RSPH4A, RSU1, RTCB, RTP3, RTP4, SAFB2, SAMD9L, SAP18, SCARB1, SEC24C, SEC63, SERINC1, SFR1, SGCA, SGO2, SH3BP1, SH3GLB2, SHISA5, SHLD1, SIRT7, SIVA1, SLAMF7, SLBP, SLC15A3, SLC15A4, SLC20A2, SLC22A5, SLC25A12, SLC26A6, SLC2A2, SLC31A2, SLC35E1, SLC35F3, SLC39A10, SLC39A14, SLC39A3, SLC44A2, SLC4A2, SLC6A16, SLC7A1, SLC7A6, SLC9A6, SLIRP, SLTM, SLU7, SMAP2, SMARCAL1, SMYD5, SNAP25, SNAPC5, SNCAIP, SNRNP35, SNRNP70, SNX17, SNX2, SOAT1, SOX18, SPAG9, SPARCL1, SPATA7, SPECC1L, SPG7, SSBP3, SSH1, SSU72, ST6GALNAC4, ST8SIA4, STAT5B, STEAP2, STIM1, STIP1, STK17B, STK36, STX10, STX18, STYX, SUGP2, SUMO3, SURF4, SYF2, SYK, TAFAZZIN, TAGLN3, TANGO2, TARS1, TCEAL8, TCFL5, TCIRG1, TCTN1, TEDC2, TENT4A, TES, TEX9, THEM4, THOC6, TIGD7, TIMM23, TKFC, TLCD5, TLNRD1, TMA16, TMBIM6, TMED9, TMEM109, TMEM123, TMEM131L, TMEM134, TMEM163, TMEM208, TMEM209, TMEM245, TMEM268, TMEM38A, TMEM45A, TMEM62, TMEM68, TMEM9, TMUB1, TMUB2, TNC, TNFRSF21, TNFSF13B, TNRC6B, TOP6BL, TP53INP2, TRANK1, TRAPPC13, TRAPPC2L, TREML2, TRIAP1, TRIM22, TRIM24, TRIM38, TRIM9, TRIR, TRMT10C, TSC22D1, TSHZ1, TSKU, TSLIG3C, TSN, TSNAX, TSPAN32, TUBB4B, TUBD1, TUSC1, TWNK, TXNDC16, TXNIP, TYK2, UBALD1, UBASH3B, UBB, UBE2D4, UBE2L6, UBQLN1, UBQLN2, UCK2, UFSP1, UQCC1, USP3, UTP11, UVRAG, VASH1, VPS11, VPS28, VPS36, VPS39, WARS1, WDHD1, WDR19, WDR33, WRAP73, YAF2, YWHAH, ZBED4, ZC3H10, ZC3H12A, ZC3H4, ZC3HC1, ZDHHC16, ZDHHC17, ZDHHC21, ZFAND3, ZFYVE21, ZNF181, ZNF189, ZNF200, ZNF211, ZNF235, ZNF236, ZNF254, ZNF268, ZNF280D, ZNF285, ZNF324B, ZNF347, ZNF358, ZNF415, ZNF430, ZNF439, ZNF470, ZNF507, ZNF559-ZNF177, ZNF570, ZNF585A, ZNF589, ZNF606, ZNF658, ZNF671, ZNF823, ZNF84, ZNF844, ZNRD2
Column: 41467_2019_13762_MOESM8_ESM.xlsx-Supplementary_Data_5-Unnamed_5
Caption: LBC1936 dataset, of which 237,291 display evidence for a significant interaction (ANOVA F-test FDR <0.0**5**)  Supplementary Data 5

Genes (119): ACCS, ADAM15, ADAP1, AEBP1, ANKLE1, ARHGAP24, ARSA, B3GALNT1, BLK, C11orf21, C17orf75, C1orf167, C20orf204, CARMIL1, CCDC126, CD151, CENPK, CEP19, CHI3L2, CHPT1, CHURC1, CSTB, CYP4V2, DNAAF19, DNAJC21, DPYSL4, DTD1, EAF2, ERAP2, F13A1, FAM167A, FAM53A, FUT4, GALC, GALNT10, GNA12, GPR108, GPR63, GSTM1, GSTM4, IL19, IL32, INSL3, ITPA, LDHC, LIAT1, MDGA1, METTL27, MRPL14, MRPL19, MXRA7, NDUFS5, NIPAL2, NME6, NMNAT3, NNT, NQO2, NR2F6, NT5C3B, NUDT2, OGDHL, OXTR, PARD6G, PEX6, PHYH, PIGN, PIP5K1C, PKHD1L1, POLR1D, PRKAR1B, PRMT7, PRPF6, RAB31, RAD51C, RBM43, RBMS2, RMI2, S1PR4, SAMD10, SEL1L3, SERPINB10, SH3RF3, SIRAL2, SLFN5, SMIM8, SOD2, SPRYD4, ST7L, SURF1, SYNGR1, SYNGR3, TEF, TIMM10, TLE6, TRAPPC4, TRIM4, TRIM47, TRIT1, TSPAN10, TSTD1, TYW2, UBQLNL, UGT2B17, ULK4, UROS, VLDLR, VSIR, WDR97, WDSUB1, YEATS4, ZC2HC1A, ZNF215, ZNF239, ZNF266, ZNF320, ZNF79, ZNF83, ZNF880, ZNHIT6
Column: 41467_2019_13762_MOESM5_ESM.xlsx-Supplementary_Data_2-Significant_gene-gene_interactions_in_LBC1936_and_GEUVADIS_datasets
Caption: genome, while accounting for sex, age and population structure (see Methods). A total of 8,**2**  Supplementary Data 2

Genes (95): ACCS, ADAM15, ADAP1, AEBP1, ANKLE1, B3GALNT1, BLK, C11orf21, C17orf75, C20orf204, CARMIL1, CCDC126, CENPK, CEP19, CHI3L2, CHPT1, CHURC1, CSTB, CYP4V2, DNAAF19, DNAJC21, DPYSL4, DTD1, EAF2, ERAP2, F13A1, FAM167A, FAM53A, FUT4, GNA12, GPR108, GPR63, GSTM1, GSTM4, IL19, INSL3, LDHC, LIAT1, METTL27, MRPL14, MXRA7, NDUFS5, NIPAL2, NME6, NMNAT3, NR2F6, NT5C3B, NUDT2, OGDHL, OXTR, PARD6G, PEX6, PHYH, PIP5K1C, PKHD1L1, PRMT7, PRPF6, RAB31, RAD51C, RBM43, RBMS2, RMI2, S1PR4, SAMD10, SEL1L3, SERPINB10, SIRAL2, SLFN5, SPRYD4, SURF1, SYNGR1, SYNGR3, TEF, TIMM10, TLE6, TRIM4, TRIM47, TRIT1, TSPAN10, TYW2, UBQLNL, UGT2B17, ULK4, UROS, VLDLR, VSIR, WDR97, WDSUB1, YEATS4, ZC2HC1A, ZNF215, ZNF266, ZNF79, ZNF83, ZNF880
Column: 41467_2019_13762_MOESM5_ESM.xlsx-Supplementary_Data_2-Unnamed_4
Caption: genome, while accounting for sex, age and population structure (see Methods). A total of 8,**2**  Supplementary Data 2

Paper: PMC6969137 (part 10 of 11)
